Paper: PMC12429796
Source: Rummagene, which extracts columns of genes from supplementary tables. Genes are given as human symbols even where the study used another organism, and not in the table's order.

Column: ijms-26-08554.nxml-Table_2-Gene
Genes (7): PTEN, MAP2K1, KMT2D, CSF1R, TP53, CDKN2A, IGH
